Paper: PMC11203018
Source: Rummagene, which extracts columns of genes from supplementary tables. Genes are given as human symbols even where the study used another organism, and not in the table's order.

Column: genes-15-00650.nxml-Table_1-Gene
Genes (12): ARHGAP1 CCDC7 CCNY CREM CUL2 EPC1 FZD8 GJD4 ITGB1 KIF5B NRP1 PARD3
